Source: Rummagene, which extracts columns of genes from supplementary tables. Genes are given as human symbols even where the study used another organism, and not in the table's order.

Genes (23): ADAMTS10 ARHGAP44 C1QTNF1 COL5A2 CORT CST3 CTSK FKBP11 GMDS GZMA IRX5 ITGB5 JTB KLF4 KLHL17 KLHL41 LGR6 MAFK PFKFB3 PLCB4 QPRT SDF2L1 TANGO2
Column: 13018_2022_Article_3386.nxml--Genes
Caption: Table **2**  23 prognosis-related genesGMDSIRX5ARHGAP44MAFKJTBFKBP11LGR6TANGO2PFKFB3ADAMTS10COL5A2SDF2L1KLHL17C1QTNF1ITGB5CORTPLCB4KLF4CTSKCST3QPRTKLHL41GZMA

Paper: PMC9713963
